Paper: PMC12224170
Source: Rummagene, which extracts columns of genes from supplementary tables. Genes are given as human symbols even where the study used another organism, and not in the table's order.

Column: ac4c05455_si_001.pdf-0-Gene
Genes (25): APOL4 TF ALB APOA4 APOC1 HPX LPA FGB APOA5 APOF CLU APOD CFH FGA APOA1 APOM C3 APOC4 JCHAIN APOB FGG APOL1 APOA2 APOH APOC3
